Paper: PMC10806268 (part 111 of 167)
Source: Rummagene, which extracts columns of genes from supplementary tables. Genes are given as human symbols even where the study used another organism, and not in the table's order.

Column: mmc5.xlsx-h_all_v2022_1_Hs_symbols-Unnamed_421
Genes (455): ACER2, ADAMTS4, ADCY9, ADGRF1, ADNP, AIFM1, AKAP6, ALOX5, ALPL, ANGPTL3, AQP1, AQP2, AQP3, AREG, ARHGAP44, ARHGEF5, ARID1A, ARL5B, ARMC8, ARPC5, ATF4, ATG14, ATOH8, ATP2C2, ATP5F1E, ATP5PB, ATP5PF, ATP6V0C, BACE1, BARHL2, BCL2, BCL2L1, BDH1, BGN, BMP2K, BMP6, BMP7, BRAT1, BRD7, BST2, BTC, C4A, CABP1, CACNG7, CAMK2D, CASS4, CATSPER4, CAV1, CBL, CBLN1, CBX4, CCAR2, CCKBR, CCL19, CCT5, CCT6A, CD3G, CDC6, CDH23, CDK1, CDK16, CDK7, CDKL3, CDYL, CEP43, CHD7, CHMP5, CHST7, CLEC16A, CLEC7A, CNOT3, CNTN5, CNTN6, CNTNAP2, CRIM1, CUX2, DCAF13, DCLRE1C, DEFB107B, DEFB119, DICER1, DKK3, DOCK5, DPY30, DSC2, DST, DYNLT2B, EEFSEC, EFTUD2, EIF2AK4, EMC10, ENPP2, EOGT, EPC1, EPM2AIP1, ESRP2, ETV3, EXOSC2, FBXO11, FBXO42, FCGR1A, FDXACB1, FES, FGF2, FHDC1, FHIT, FLT3, FOLR1, FOXO3B, FOXRED2, FPR1, FPR2, FSCN2, FSHB, FUZ, FXYD5, FZD2, FZR1, GABBR1, GABRA4, GALNT11, GATA2, GATA4, GATB, GBX2, GCKR, GDI2, GDNF, GDPD1, GEMIN6, GFER, GFRAL, GNAZ, GPLD1, GRB2, GRIA4, GRIN1, GRM3, GSDMD, GSR, GTPBP1, GZMM, HARS2, HAVCR2, HCN1, HECTD1, HGS, HIP1R, HLA-F, HMGB1, HMGB2, HNRNPF, HOMER1, HPRT1, HSPA8, HSPBP1, HSPD1, HTR1B, HTR2A, HTR2B, ID2, IDH3G, IFIH1, IFNA16, IFNA7, IFNG, IFT74, IGSF9, IL1A, IL1B, IL4, IL9R, ING1, INHBA, INHBB, ITGA2, ITGA8, JAK2, JPH3, KANSL1, KBTBD13, KBTBD7, KCNAB3, KCNC1, KCNIP3, KCTD16, KCTD20, KIF14, KIF5A, KL, KLF7, KRT1, KRTAP19-5, LAMA5, LAMP2, LAMTOR2, LDLRAD4, LDLRAP1, LDOC1, LGALS3, LGALS9, LIG4, LIMK2, LMCD1, LMNA, LPAR3, LPXN, LRP6, LRRC26, LYL1, LYZ, MAGEC2, MAJIN, MAP1LC3A, MAP3K7, MAP9, MASP1, MCM3, MCOLN2, MEF2A, MFHAS1, MGA, MINK1, MMP2, MMP9, MPL, MPZ, MSH2, MT-ATP6, MTPAP, MYADM, MYH11, MYO19, MYO1C, MYO6, MZT2A, NAPG, NARS2, NAV2, NCCRP1, NDEL1, NDFIP2, NDUFS2, NDUFS7, NECAB2, NEDD4L, NEDD9, NFKBID, NHERF1, NHERF4, NHLRC1, NLRX1, NOP53, NOS1, NOS1AP, NPM1, NR4A1, NTN1, NUP153, OGN, ONECUT1, OPRM1, OR12D3, OR3A2, OR52B6, OR5C1, OR6C3, OR8U9, OSM, OXTR, PARD3, PCDHAC2, PCDHGA12, PDE3A, PDE5A, PDGFA, PDGFC, PDGFRA, PDK4, PEAK3, PFN2, PHAF1, PHB1, PHLDA2, PHLDB2, PI3, PIGV, PIK3C2A, PIK3CB, PIK3R1, PINK1, PIP4K2C, PKD2, PLA2G4F, PLCG2, PLSCR1, PLXDC1, PML, POLR2A, PPARG, PPM1A, PPP4R3B, PRKCD, PRKCE, PRMT1, PRNP, PSEN1, PSMA5, PSPH, PTPN12, PYDC1, RAB11A, RAB39B, RABGAP1L, RAD51B, RAP2B, RASAL3, RBM17, REN, RFX3, RGS11, RGS4, RHD, RHOA, RHOC, RHOQ, ROBO2, ROCK1, ROCK2, RPLP0, RPS3, RPS6KA3, RPS7, RRS1, RXRA, RYR2, S100A10, S100A7, SACK1H, SCN2B, SCNN1D, SCO2, SEMA3B, SEMA4G, SEMA5A, SEPTIN2, SERPINA9, SERPINC1, SETD4, SFRP2, SH3BP4, SHOX2, SIAH2, SIN3A, SLC24A1, SLC26A5, SLC52A2, SLC6A6, SMAD4, SMARCA4, SMARCC2, SMARCD2, SMOC1, SMPDL3B, SMURF1, SOD1, SOX9, SPATA31D4, SPDYE21, SPEF1, SPHK1, SPINK7, SPOPL, SRD5A1, SRSF6, STARD5, STAT3, STAT6, STK4, STON2, STRA8, STX12, STX4, SULT1A3, SV2B, SYK, SYT11, SYT12, TAF1, TAF1D, TANC2, TAS2R5, TBC1D1, TBC1D19, TBC1D7, TCF7L2, TENM4, TENT5C, TET1, TEX264, TFAM, TFRC, THSD1, TIAM2, TLR2, TMEM63A, TMEM63C, TMSB4X, TMSB4Y, TNC, TNFAIP3, TNFRSF1A, TNIP2, TNPO3, TNS1, TRADD, TRAF5, TRAM1, TRIM15, TRMT10C, TRMT5, TRNP1, TRPC3, TRPM7, TRPV1, TRPV4, TSPYL2, TUBA3E, TUT4, UBA6, UBE2NL, UCP2, UQCR10, USP9X, VAMP8, VASP, VEGFB, VMP1, VSX2, WASL, WDR75, WEE2, WFDC10B, WFS1, WNK4, WNT11, WNT7A, WWC1, YTHDF3, ZBTB38, ZHX3, ZNF207, ZNF318, ZNF668, ZNF830

Column: mmc5.xlsx-h_all_v2022_1_Hs_symbols-Unnamed_422
Genes (448): ABCA12, ABCB10, ABCG4, ABL1, ADAM17, ADAMTS3, ADIPOQ, AGBL5, AIRE, AK9, ALOX5AP, ANKS1A, ANKS1B, ANXA1, ANXA5, APLP2, APOC2, ARHGAP39, ARHGEF5, ARTN, ASIC1, ATP1A1, ATP2C2, ATP6V1A, AZGP1, B2M, BAP1, BCAN, BCCIP, BCL2, BCR, BDKRB1, BECN1, BICRA, BMP10, BMPR1A, BORA, BTG2, BTK, BTRC, C4B, CACNA1A, CACNA2D2, CADPS, CALHM1, CARF, CARMIL1, CASP3, CBFA2T2, CBLC, CCDC39, CCL21, CCN1, CD36, CD4, CD9, CDC16, CDC25B, CDC42, CDC42BPB, CHMP7, CHRDL1, CKMT1A, CLCA4, CLDN20, CLTRN, CNOT4, COL4A3, CORO1B, CPAP, CPLX4, CPTP, CST7, CTDSPL2, CXXC1, CYRIB, DARS2, DCAF12, DCPS, DDN, DEFB121, DENND2D, DKK2, DNAH17, DNAJC5, DNAJC9, DOP1B, DSG3, DSN1, EHBP1L1, EIF2AK3, EIF2S3B, ELOB, ELOVL2, EMC10, EML3, ENPP1, ENPP3, EPHA6, ERC2, ETV4, FBXL18, FER, FER1L5, FGF1, FGF8, FIZ1, FLRT3, FLT1, FMNL3, FMR1, FOLR1, FOXA1, FOXD2, FOXK1, FPR1, FPR2, FRMD5, FUZ, FXYD2, FXYD4, GAA, GAK, GATA2, GATA3, GATA6, GCM1, GCNT1, GFUS, GH1, GIGYF2, GNG3, GPD2, GPR21, GPR37L1, GRHL2, GRID1, GRIN2A, GSS, HAUS1, HBA1, HDGF, HES1, HIF1AN, HLA-G, HMOX1, HNRNPK, HOATZ, HOOK1, HSPB1, HTR1D, HTR2B, HTR2C, HYAL1, HYAL2, IFI27, IFNA8, IFNL2, IFNW1, IL11RA, IL12A, IL15, IL1B, IL1RAP, IL2, IL26, IL33R, IL4R, ING2, INHBB, INHBC, INPP5E, INPP5F, INTS4, IRAK1, IRAK2, ITGA6, JAK2, JAK3, KCNC2, KCNIP2, KCNJ8, KCTD13, KIF2A, KIF5B, KLHL21, KRT16, KRT76, KRTAP19-6, KRTAP6-1, L3MBTL1, LAMTOR4, LARS1, LCK, LCN2, LDLRAP1, LEPROTL1, LGALS9, LHCGR, LIG1, LILRA6, LMNB1, LRPAP1, LRRC7, LYN, MACF1, MAN1C1, MAP4K4, MAPK12, MAPK14, MCM4, MCOLN2, MDGA1, MED28, MEF2C, MIB1, MMP14, MNAT1, MOSPD1, MPP2, MRAP, MRTFA, MSMP, MSN, MSX1, MT-ATP8, MYL2, MYO5A, NAA16, NANOS1, NCBP1, NCF1, NDST1, NDST2, NDUFS3, NLGN3, NOG, NR4A3, NR5A2, NRAS, NRN1, NRP1, NSF, NT5C3A, NUDT9, NUP62, NUPR1, OAZ1, OR1A1, OR1K1, OR2J2, OR6C75, OR9G9, OSTN, OVOL1, OXT, P2RX3, P2RX7, PCDHAC1, PCK1, PCSK9, PDCD5, PDGFB, PEBP1, PELO, PGLYRP1, PHLPP1, PICK1, PIK3CA, PIK3CD, PIK3R1, PIK3R3, PKHD1, PKM, PLEKHA8, PLG, PLK1, PLOD3, POLR1A, POLR2B, POPDC2, PORCN, PPARA, PPIA, PPP1R15A, PPP1R42, PPP2R5C, PPP3CA, PROK2, PSMD1, PSMD10, PSPH, PTCH1, PTPRC, PTPRJ, PTPRS, QKI, RAB11FIP1, RAB26, RAB38, RAB6C, RAD51D, RAP1B, RBBP7, RBM11, RDX, REST, RGPD4, RGS9, RHOG, RNASEK, RNF138, RNF14, RNF148, ROCK1, RPP38, RPS19, RPS3, RPS6KA6, RPS6KB1, RPSA, RUVBL1, RYK, RYR2, S100A11, SCN4B, SCNN1G, SCO1, SCO2, SEC11A, SEMA3C, SEMA4C, SEMA5A, SERPINA4, SERPINB9, SERPINE1, SET, SFN, SGMS1, SHARPIN, SHB, SHC4, SHH, SIAH1, SIRT1, SIRT3, SLAMF1, SLC22A8, SLC25A22, SLC25A5, SLC30A3, SLC30A5, SLC39A10, SLC39A5, SLC4A1, SLC4A1AP, SLC6A17, SLC8A1, SLFN11, SMARCA5, SMARCB1, SMARCD1, SMARCD3, SNAI2, SNAPIN, SNX14, SNX24, SNX4, SOX11, SPAG4, SPATA31D3, SPDYA, SPDYC, SPDYE5, SPP1, SRPX2, SSBP3, SSH3, STAM, STK11, STRA6, STRN, STX5, SUCNR1, SULF1, SUPV3L1, SUSD5, SV2A, SVIL, SYNE2, SZT2, TAF2, TAF7L, TARDBP, TAX1BP1, TBC1D4, TCAP, TEFM, TFRC, TGFB1, THOC7, TIRAP, TLR4, TLR8, TLR9, TLX2, TNF, TNFRSF1B, TNKS2, TOMM70, TPBG, TRAF6, TRIAP1, TRIM27, TRIM5, TRPC4, TRPM5, TSC2, TUT4, TXNL4B, UBB, UBE3B, UFC1, UGT1A1, UMOD, USP9X, UTP15, VAC14, VAV1, VEGFC, VNN1, VPS37A, VPS52, VTCN1, WDR13, WDR82, WNK3, WNT2B, WNT5A, WNT7B, WWC1, YJEFN3, ZC3H12D, ZC4H2, ZCRB1, ZNF385A, ZNF512B, ZNF620

Column: mmc5.xlsx-h_all_v2022_1_Hs_symbols-Unnamed_423
Genes (448): ABCB9, ABCC8, ACTBL2, ADAMTS2, ALKAL1, ANAPC13, ANKRD53, ANO7, AP3B1, APAF1, APLP1, APOA1, APOA2, APOB, APOC1, AQP1, ARC, ARHGEF12, ARL13A, ARNT, ATP2A1, ATP5F1B, ATP5PB, ATP6V1B1, ATP6V1G2, ATRNL1, AUH, B4GALT2, BARD1, BCAR3, BCL2L2, BDNF, BIRC2, BIRC6, BIRC7, BMP4, BMP7, BMPR1B, BTNL8, BUD31, C12orf43, C5AR1, CACNA1B, CACNA2D2, CACNB4, CALM1, CALM2, CAV1, CBL, CCDC14, CCL2, CD226, CD247, CD276, CD55, CDC20, CDC26, CDC42EP4, CDC6, CDH1, CDKL3, CEMIP, CFB, CHAMP1, CHCHD10, CHMP4A, CHUK, CLDN11, CLIC6, CNIH2, COL28A1, CPNE3, CRB2, CRIPTO, CXCL10, CYP4A22, DAAM2, DAGLB, DBNL, DDI2, DEFB106B, DEFB123, DHDDS, DPH3, DPY19L1, DRAXIN, DSG1, DYNLL1, EEPD1, EHF, EMILIN3, ENPP3, EPGN, ESPNL, ETV5, EXOSC9, FAM20C, FAM89B, FBXO40, FBXW11, FBXW5, FERMT3, FES, FGD5, FGF10, FGF2, FLRT2, FLT3, FLT4, FMN2, FMR1, FN1, FOLR1, FOLR2, FOS, FOSL1, FPR2, FXR1, FYN, GABRA1, GABRA5, GARS1, GAS6, GATA3, GATA4, GCNT2, GEMIN8, GFUS, GH2, GIT1, GLRA3, GPRASP3, GRHL2, GRID2, GRIN2B, GRXCR2, GSTA1, GUCY1A1, HAND2, HBA2, HCK, HFE, HIC2, HMX2, HNRNPU, HOXA2, HRG, HTR1E, HTR2A, HTR2C, ID3, IFIT5, IFNA10, IFNL3, IGF1, IL12B, IL15RA, IL3, IL5, INS, INVS, IQGAP1, IRAK2, IRS2, ISL2, ITGA1, JARID2, JUN, JUNB, KARS1, KCNC3, KCNIP1, KCNJ11, KCNK4, KDM2B, KIF18A, KIF1A, KIF23, KIF26B, KIF3C, KIF5A, KIF5C, KIF6, KIF9, KLF4, KRTAP15-1, KRTAP19-7, KRTAP6-2, LBP, LEMD3, LEPROTL1, LETM1, LGALS3, LHX3, LIF, LIG3, LIMS1, LMO4, LMTK1, LSM14A, LTF, LUC7L, LY96, MAJIN, MAOB, MAP1LC3C, MAP2K1, MAP2K4, MAP7D2, MCM6, MEIS2, MFHAS1, MGRN1, MMP19, MNS1, MORC2, MPV17L, MRE11, MRPL17, MST1, MSX1, MSX2, MT-CO1, MTERF1, MYH13, MYO1A, MYOD1, MYOT, NADK, NANOS3, NAPRT, NAXD, NCK1, NDUFV1, NEUROD1, NF1, NGDN, NHLRC3, NIPAL3, NOLC1, NOTCH2NLA, NOX4, NPAP1, NPAS4, NPC1, NPSR1, NPY4R, NR1D2, NR1H2, NR5A1, NUDT15, NUP88, OAZ2, OGT, OR1D5, OR2H1, OR2S2, OR2T6, OR51I2, OR52P1, OR8U8, OSMR, OXSR1, OXTR, P2RY1, PAN3, PAPSS2, PARD3, PCDHA13, PDCD1, PDE2A, PDE6B, PDE8A, PDGFRA, PDLIM1, PICALM, PICK1, PIK3CB, PIK3CD, PIK3CG, PIR, PKN2, PLD1, PLEK, PLK1, PLPP3, PLXNA4, PLXNB2, PMAIP1, PNN, PNPLA7, PNPO, POF1B, POLR2C, POM121L12, PPAT, PPIA, PPP1R14B, PPP2R3B, PRAMEF4, PRKCG, PROS1, PRPF18, PRPF19, PRSS56, PSEN1, PSTPIP2, PTAFR, PTCH1, PTH, PTPRB, PTPRM, PTX3, PUS1, RAB33B, RABGEF1, RAG1, RAI14, RBP4, RBPJ, RCC2, RECQL5, RELA, RERG, RETN, RFX2, RIPK1, RNF169, RNF19A, RNPEP, ROCK1, ROCK2, RPE65, RPEL1, RPF2, RPL5, RPS6KB2, RSPRY1, RTKN, RUFY2, RXRA, RYR1, SALL1, SCARB2, SCN5A, SDC2, SDC4, SDCBP, SDHAF2, SEC16A, SEC61A1, SEMA3D, SEMA5B, SEMA6A, SERPINB3, SERPINB5, SF3B3, SFPQ, SHH, SHISA8, SIAH1, SIN3A, SIN3B, SIRT1, SLC22A13, SLC24A1, SLC24A2, SLC25A6, SLC30A4, SLC35F6, SLC4A8, SLC7A11, SLC8A2, SMARCC1, SMARCD2, SMARCE1, SMPD1, SNRK, SOCS5, SORCS2, SP3, SPAM1, SPATA31D1, SPC25, SPSB1, SPTAN1, SRCIN1, STK39, STMN1, STOM, STXBP1, SUPT5H, SYNGAP1, SYNPO2L, TACR1, TAF10, TAOK3, TAT, TBL1XR1, TBXT, TCAP, TCF7, TEX19, TFAP2B, THAP7, TIPE3, TLX3, TMEM98, TNF, TNFAIP8, TNFSF14, TNFSF15, TNFSF18, TNR, TREM2, TRIM32, TRPC1, TRPC5, TSC2, TSG101, TSPO, TSPOAP1, UBE2J1, USP36, USP49, VASH1, VAV2, VAX2, VHL, VIP, VMAC, VPS13A, WAPL, WBP2, WDR62, WNK2, WNT11, WNT3A, WNT4, WNT9B, XK, ZEB1, ZFPM2, ZMYND10, ZNF354C, ZNF45, ZPR1, ZW10

Column: mmc5.xlsx-h_all_v2022_1_Hs_symbols-Unnamed_424
Genes (444): ABCA6, ABCG2, ACTN4, ADAMTS1, ADCY10, ALDH3B2, AMHR2, ANGPT2, ANGPTL1, ANK2, ANKIB1, ANKRD53, ANKRD6, ANPEP, ANXA3, AP3B1, APBB1, APOA4, APOC3, APOE, APOL6, APPL2, AQP2, ARHGAP35, ARHGAP8, ARMC8, ASS1, ATMIN, ATP11A, ATP1A2, ATP5MC2, ATP6V1D, AURKAIP1, AURKB, BAIAP2L2, BAX, BBS2, BCL10, BCL2, BCL2L1, BIRC3, BMI1, BMP10, BMPR1A, BMPR2, BOD1L2, BRCA1, BUB3, C1QTNF12, CACNA1C, CAMK2G, CAMK4, CAMTA2, CAPG, CASP3, CASS4, CAV1, CAV2, CBARP, CCL1, CCL3, CD19, CD4, CDC42, CDC42EP4, CDK16, CEACAM1, CHST7, CHTF18, CLDN1, CLEC4E, CLRN2, CNTNAP2, COBL, COL5A3, CORO1C, CPTP, CREB3L2, CREB3L4, CRIPTO3, CSF3, CSRNP3, CWC27, CXCL12, CXXC4, CYP2W1, DBF4B, DEFB124, DEPDC5, DNAH11, DOK7, DSC3, DYNC2LI1, E2F8, EHD3, EID1, EIF2AK4, EML6, ETV6, EXOSC10, EZHIP, FEZF1, FEZF2, FGF1, FGF3, FKBP8, FLRT1, FLT4, FNTB, FOXA2, FPR3, FRK, FSIP2, FUCA1, FZD5, GABBR1, GABPB1, GABRA2, GABRA6, GATA6, GBX1, GDF2, GDF6, GFRA4, GLG1, GLRA1, GNA14, GOLGA8G, GPER1, GSK3A, GSTA2, GSTO1, H1-0, HBQ1, HCN2, HDAC8, HES1, HHEX, HINFP, HNRNPAB, HTR1F, HTR3A, HTR7, HYAL1, ICA1, IDE, IFNA13, IFNL1, IFRD1, IFT88, IGF1R, IHH, IKBKE, IL12RB1, IL13, IL17A, IL23A, IL33, IL4, IL6, ILRUN, INPPL1, INS, IQSEC1, IRF3, ITCH, ITGA2, ITGB1BP1, JMJD8, JRK, JUN, KARS1, KCNC3, KCNC4, KCNE2, KCNG4, KCNMB1, KIF13A, KIF14, KIF5A, KIFC3, KLF15, KRTAP20-1, KRTAP6-3, LARP1, LATS2, LCAT, LCP1, LEP, LGALS3BP, LGALS7B, LGI1, LHCGR, LIG4, LIMK2, LMO4, LONP1, LRP2, LRRC7, LRRC8E, LTK, MACF1, MAP3K13, MAPK15, MCOLN1, MDM2, MEN1, METTL18, MINPP1, MR1, MRM1, MSMO1, MST1R, MT-CO2, MT1A, MTMR2, MTX1, MUC5B, MUL1, MYO1C, MYOM1, NAE1, NCK1, NCS1, NDST1, NDUFS4, NEXN, NF1, NIBAN2, NLRP1, NMS, NMUR2, NOS1AP, NPHP4, NPM1, NPPA, NR1H4, NRARP, NRP1, NSG2, NUCLEOLIN, NUFIP1, NUP62, NUP98, OGT, OR1E1, OR1L3, OR1L4, OR2A5, OR51G2, OR52B6, OR7D2, OR8U9, OXA1L, OXER1, P2RX1, P2RY6, PACS2, PAFAH2, PAPPA2, PAWR, PCDHA12, PCDHGC5, PDCD11, PDGFA, PELO, PER2, PIK3CD, PIK3CG, PIK3R1, PIM3, PIN1, PINX1, PIR, PLGLB2, PLRG1, PML, PMPCB, PMS1, POLDIP2, POLE2, POLR2D, POLR3K, POPDC3, PPIB, PPM1F, PPP1CB, PRAMEF9, PRELID1, PRKAR1A, PRPS1L1, PRTN3, PSTPIP1, PTEN, PTGDS, PTH1R, PTPRO, PXK, RAD17, RAD21L1, RARS1, RCHY1, RELN, RFX2, RFX3, RGS9, RHOH, RIGI, RMI1, RNF144B, RNF216, RNF34, ROBO4, RPL10, RPS6KB1, RPS9, RSPO2, RXRB, RYBP, RYR2, S100A8, SATB2, SAXO6, SCARB2, SCN10A, SCYL2, SDC4, SDHA, SDHAF3, SEC13, SEC24D, SEC61G, SELENOS, SEMA3E, SERBP1, SERINC5, SERPINB6, SESN2, SETX, SF3B1, SH3BP4, SIAH2, SKI, SLC12A2, SLC17A1, SLC25A3, SLC25A30, SLC25A45, SLC26A5, SLC27A1, SLC27A6, SLC2A12, SLC39A6, SLC4A10, SLC8A1, SLIT2, SMARCC2, SMARCD3, SNAI1, SNX9, SOCS6, SPAST, SPDYE4, SPESP1, SPIDR, SPP2, SPTBN1, SRCIN1, SRGAP1, SS18L1, STAP1, STK39, STXBP2, SUN1, SUV39H1, SYDE2, SYT13, SYT7, TACC1, TAF15, TAS2R3, TAS2R38, TBC1D2, TBCD, TBPL1, TBX2, TDG, TET2, TFR2, TGFA, THOC5, TLR9, TLX1, TMEM14C, TMEM150C, TNFAIP1, TNFAIP3, TNFRSF21, TNFSF13, TNFSF14, TNIP3, TOMM5, TOP3A, TOR3A, TP53, TP63, TRAF7, TRIM58, TRIM61, TRMT9B, TRPC3, TRPC6, TRPV2, TSEN2, TSG101, TSHB, TTLL1, TWIST1, TYRP1, UBE2W, UBE3D, UBQLN1, UBR2, UFC1, UFM1, UPF3A, USP17L2, USP27X, USP9X, VAMP7, VAMP8, VEGFA, VEGFC, WNT16, WNT2, WNT2B, WRN, XRCC6, YWHAE, ZEB1, ZFYVE19, ZNF385A, ZNF655, ZWILCH

Column: mmc5.xlsx-h_all_v2022_1_Hs_symbols-Unnamed_425
Genes (434): ABCA5, ABCG5, ABLIM1, ACIN1, ACKR4, ACLY, ACSL5, ACSM5, ACSS2, ACTL6A, ACTL8, ADD3, ADIPOQ, ADIPOR2, AEN, AFTPH, AIM2, ALOX15B, ALPP, ANAPC15, ANK3, ANKRD17, ANKRD2, ANXA6, APOA1, APOB, APOL5, ARHGAP8, ARID1A, ARL3, ASAP1, ASIC2, ASIC3, ASS1, ATF7IP2, ATP11A, ATP1A2, ATP6V1B2, ATXN10, AURKAIP1, BCAR1, BCL11B, BCL2L1, BLOC1S5, BMP15, BMP2, BMPR1B, BOP1, CA2, CACNA1D, CALHM1, CALM3, CARD8, CAV3, CCDC88B, CCL11, CCL2, CCL3, CCL5, CCNA2, CCNQ, CD2AP, CD5, CDADC1, CDC25B, CDH19, CDK17, CDK5RAP1, CENPH, CEP135, CFAP126, CFB, CFH, CGGBP1, CHSY3, CIITA, CLDN1, CLEC4D, CLSPN, COL23A1, CORO1C, CPNE1, CRLF2, CYP4V2, CYRIB, DCAF12, DCDC2, DEFB105A, DEFB125, DGLUCY, DHFR, DHX37, DIP2B, DLGAP2, DLL1, DNAJB2, DPY19L2, DSC1, DSCAML1, DTL, EFNA1, EIPR1, ENTPD8, EXD2, EXOSC9, EZR, F11R, F2RL2, FASLG, FBXW7, FBXW8, FCHO2, FDFT1, FGF2, FGF23, FGF4, FGFR2, FKBP8, FLI1, FOXH1, FPR3, FUT1, FXR1, FYN, FZD5, GABBR1, GABPA, GABRA1, GABRA3, GABRB1, GALR2, GATA3, GBX2, GDF1, GHR, GHRH, GJA9, GLI1, GLRA2, GOLGA5, GPC3, GPS1, GREM1, GRIK5, GRIN2A, GSK3B, GSTA3, GSTO1, H1-2, H2BC11, HBZ, HELZ2, HES5, HIC1, HMGB1, HMSD, HMX3, HNRNPC, HNRNPU, HOATZ, HOMER2, HOXD9, HRNR, HS3ST5, HSPB1, HTR2A, HTR4, HTRA2, ID1, IDH1, IFI6, IFNA14, IFNG, IFT22, IFT25, IGF2, IKBKE, IL12A, IL12RB2, IL17A, IL18, IL25, IL5, INPP5D, INPP5E, INSL3, INSR, INTS5, IRAG2, ISCU, ISG15, ITCH, ITGA3, ITGB1, JUNB, KANK2, KCND1, KCNK10, KCNQ1, KDR, KHSRP, KIF4A, KIF5B, KLC1, KRTAP20-2, KRTAP21-1, LAMB1, LCK, LCP1, LFNG, LPP, LRP5, LRRC8B, LRTM1, MAD1L1, MAP3K7, MBNL3, MCU, MECOM, MECP2, MICALL1, MINAR1, MKKS, MMP1, MMUT, MS4A1, MT-CO3, MT1B, MT3, MTFP1, MYO18A, MYO19, MYO1D, NABP2, NAF1, NANOS1, NCR3LG1, NDUFS5, NECAP2, NECTIN1, NEDD4, NEURL1B, NF2, NLGN2, NLRC4, NMI, NMNAT1, NOC3L, NPEPPS, NPNT, NPPB, NR4A3, NRDC, NUCLEOLIN, NUP155, OAZ1, OBSL1, OPN3, OR1E2, OR1L1, OR2AG2, OR51E2, OR9G9, ORMDL3, OTOG, P2RX3, PAK1, PAK6, PARP14, PATE4, PBK, PCDHA11, PCDHGC4, PCGF1, PCSK9, PDE4B, PDE4D, PDGFB, PDGFD, PDIA6, PDK2, PEBP1, PES1, PEX5, PHACTR4, PIGG, PIK3CG, PIK3R2, PLA2G10, PLA2G1B, PLGLB1, PLXNA3, PML, PMPCB, PMS1, PMS2, POLDIP2, POLR2D, POLR2E, POU3F2, PPP1R15A, PPP2CA, PRDM15, PRDX5, PRKRA, PSAP, PSD2, PTK2, PUM1, PUM2, PYCARD, PYGO2, RAB11A, RAB11B, RAB7A, RAPGEF2, RBBP4, REXO2, RFC1, RFX4, RGS2, RHOQ, RIPK2, RNF19A, RNF212, RNF8, RPL22, RPS14, RPS6KB1, RRP8, RTN4, RXRA, RXRG, RYR2, RYR3, S100A10, SASH1, SATB2, SC5D, SCFD1, SCNN1A, SCRIB, SDHB, SEMA3E, SEMA3F, SERPINA6, SERPINE2, SETD1B, SGK3, SH3RF3, SHH, SLC12A3, SLC22A3, SLC25A1, SLC39A14, SLC39A3, SLC45A4, SLC6A16, SLC7A1, SLC7A5, SLC8A3, SLIT2, SMARCD1, SMARCE1, SNX4, SOD2, SOHLH1, SPAG6, SPINK2, SPIRE1, SPOUT1, SPTBN2, SRC, SSRP1, STAG1, STRA6, STX11, STX19, STXBP3, SYK, SYNGAP1, SYNJ1, TAF1, TANC2, TAS2R4, TCL1A, TDO2, TEK, TENM2, TFF1, TG, THOC5, TIAM2, TIGAR, TLE6, TLX2, TMSB10, TNFRSF11A, TNFRSF1B, TNFSF9, TNKS, TNN, TP53, TP73, TRIM2, TRIM75, TRMT61B, TRPC6, TRPM2, TTYH3, TUBB2B, UBAP1L, UBC, UBE2B, UBR4, UCKL1, UCN, ULK2, UPB1, UTP23, VAV3, VEGFA, VIL1, VILL, WDR26, WDR5B, WNT5A, WNT9B, XBP1, XRCC6, ZBTB1, ZBTB20, ZNF606, ZNF804A

Column: mmc5.xlsx-h_all_v2022_1_Hs_symbols-Unnamed_426
Genes (436): A4GNT, AAAS, ABCA12, ABCG5, ABCG8, ACAP2, ACAT1, ACP5, ACSF2, ACTN4, ADAM17, ADGRL2, ADIPOQ, AGRN, AKAP12, ALK, ALKAL1, AMIGO1, ANAPC1, ANAPC11, ANTKMT, AP1S2, APBB2, APOE, APOL4, APPL2, ARFGAP2, ARHGAP6, ARLN, ARMCX3, ARPC2, ASAH2, ASAP2, ASTN1, ATF6, ATF7IP2, ATG12, ATG5, ATP1A3, ATP6V0C, ATP6V0D2, ATP6V1C2, ATP7A, AURKB, AXIN1, BACE2, BAG4, BAIAP2L2, BBS4, BCL2L2, BCL6, BCL6B, BDKRB2, BHLHE40, BLM, BMP2, BMPR2, BNIP2, BOD1L1, BRCA2, BRCC3, BSPRY, BTRC, BUB1, C4BPA, CA7, CACNA1E, CALM2, CAPZA1, CARMIL1, CARMIL3, CCKAR, CCL19, CCL3, CCL4, CCNA1, CCR2, CD2AP, CD34, CD6, CDC27, CDH23, CDK13, CDK18, CELA2A, CEP85, CFAP184, CFHR1, CFLAR, CHMP2B, CHMP4C, CITED1, CLASP1, CLEC5A, CLSTN3, CNEP1R1, COL4A2, CRTC1, CSK, CXCL16, CXCR3, CXXC1, DCAF1, DEFB106A, DEFB128, DENND5A, DEPTOR, DIAPH3, DLGAP1, DNAJA1, DPM3, DSCAML1, DUSP21, DYNLT2B, EDEM3, ELOVL2, EMILIN2, EVX1, EXOSC2, EZR, FADD, FBXL22, FBXO2, FER, FGF20, FGF3, FGF6, FHL1, FLG2, FMR1, FOS, FOXP3, FOXS1, FREM2, FURIN, FUT2, FXYD1, GABRA1, GABRA2, GABRA4, GABRB2, GARNL3, GATA4, GDF2, GEN1, GHRHR, GHSR, GLI2, GLRB, GOLPH3, GP1BA, GPER1, GPIHBP1, GRB2, GRIK1, GRIN1, GRIPAP1, GSN, GSTA4, HEG1, HIF1A, HMGCLL1, HNRNPD, HOMER1, HOXA1, HOXD10, HSPD1, HTR2B, HTR5A, IARS1, ICAM1, ID2, IDO1, IFI16, IFNA16, IFNL3, IFT54, IGFBP3, IL12B, IL13, IL33, IL6, ILK, IMPG2, ING3, INS, INSM1, INSRR, IQGAP1, IRF1, ITGB1, ITIH1, ITPR1, JCHAIN, KCNB2, KCND2, KDM6B, KEL, KIF11, KIF15, KIF5C, KIR2DL4, KLF4, KLHL13, KLKB1, KMT2E, KMT5C, KPNA6, KREMEN1, KRTAP21-1, LAMB2, LEP, LGALS9C, LHB, LHX6, LIMK2, LMBR1L, LRFN1, LRP4, LRP6, LRRC32, LTA, LY6D, MAN1C1, MAP1A, MC4R, MED20, MEIS2, MESP1, MITF, MME, MMP27, MRPL39, MSRB1, MSRB3, MST1R, MSTN, MT-CYB, MT1E, MTCP1, MTOR, MTREX, MUS81, MYO1E, MYOCD, MYOM2, NAPEPLD, NCSTN, NDFIP1, NDUFA12, NDUFA7, NDUFS6, NECAP2, NECTIN4, NEDD4, NF1, NIFK, NMRK1, NOD2, NOTCH2, NPR1, NR4A3, NR6A1, NSD1, NTSR2, OAZ2, OR1J2, OR2A7, OR2AT4, OR4P4, ORAI3, OXSM, P2RX4, P2RY12, PABPN1, PAFAH1B1, PAN3, PAWR, PCDHA10, PCDHB14, PDE4D, PDGFRA, PDGFRB, PDK4, PEX13, PI4KA, PIAS1, PKD2, PLA2G5, PLK1, POLA1, POU4F1, PPARA, PPIL6, PPP1R13B, PPP1R37, PRKDC, PRPF39, PRRT1, PRSS56, PRSS57, PSMG1, PTGIR, PTGIS, PTK2, PTPA, PTPRJ, PWP2, PYY, RAB14, RAB1B, RAB23, RAD9A, RANBP2, RASSF2, RAX, RBBP8, RCHY1, RGS2, RHCG, RIMS1, RIMS2, RNF121, ROCK1, RPL26, RTN1, RTP4, RUNX2, RXRB, S100A8, SAA1, SAFB, SCIN, SCNN1B, SCRIB, SDC4, SEMA3G, SENP2, SERPINB8, SERPINH1, SESN1, SEZ6L, SFRP2, SH3BP4, SKIL, SLC12A2, SLC16A2, SLC25A47, SLC34A1, SLC35B2, SLC39A2, SLC44A4, SLC4A10, SLIRP, SMARCD2, SNAI1, SNX3, SNX4, SORL1, SPACDR, SPDYE3, SPTA1, SPTAN1, SRC, SRD5A1, SRRT, ST3GAL1, ST8SIA2, ST8SIA6, STOML2, SUFU, SULT4A1, SYNGAP1, SYTL4, SZT2, TAF4, TAFAZZIN, TARDBP, TAS2R16, TAS2R19, TAS2R3, TBX19, TERF2IP, TES, TESK1, TESMIN, TEX19, TG, TICAM1, TMEM225, TMEM237, TMEM59, TNFRSF14, TNFRSF1B, TNFSF11, TNFSF13, TP53BP1, TP53INP1, TREM2, TRIM56, TRPC5, TSC1, TSC2, TSHZ3, TSPO, TSPYL4, TUB, TWIST1, UBA52, UCHL1, UGP2, UHRF1, ULK1, ULK2, USP17L2, USP17L8, USP49, VAMP2, VEGFC, VILL, VSNL1, WDR46, WDR91, WNT7A, WT1, YBX1, YIPF2, YIPF7, YJEFN3, YWHAQ, ZC3H12A, ZFP36, ZNF365, ZPR1, ZWILCH, ZZZ3

Column: mmc5.xlsx-h_all_v2022_1_Hs_symbols-Unnamed_427
Genes (441): AAMP, ABCA12, ABCF1, ABCG8, ACOX1, ACP4, ACTL6A, ADGRL3, AFAP1, ALKAL2, ALPK1, ALS2, AMBP, AMIGO1, ANHX, AP1M1, APOA1, APOBEC1, APOL3, APP, AQP11, ARFGAP1, ARG1, ARHGAP45, ARHGEF7, ARNT, ARPC5L, ASCL1, ATF5, ATG5, ATG9A, ATP12A, ATP1A1, ATP2B1, ATP2B4, ATP5MC1, ATP6V1B2, ATP6V1C1, AVP, AXIN2, BAD, BAG3, BCL11B, BGLAP, BICDL1, BLM, BLOC1S6, BLTP1, BMI1, BMP3, BMPR1A, BOLA3, BRD2, BUB1B, CACNA1C, CACNA1F, CACNA2D4, CAMSAP2, CAPRIN1, CAPZA2, CCDC39, CCL3L1, CCL5, CCN1, CCNB1, CCNJ, CCNL1, CCR2, CCT3, CD33, CD34, CD36, CD38, CD44, CDC42, CDC73, CDK20, CDKN1A, CELA2A, CEP164, CFHR2, CHMP4A, CHMP4C, CHSY3, CIC, CMPK1, CRB2, CRLF1, CUL4B, CXCL10, CYFIP2, CYP39A1, DAGLB, DCLRE1B, DDHD2, DEFB107A, DEFB124, DEFB130A, DICER1, DMAP1, DNAI2, DNLZ, DRG1, EIF3E, EMC7, ENPP1, ENPP3, EPX, ERAP1, ERO1A, ETFBKMT, EWSR1, FADD, FAM111A, FAM120A, FBXL8, FDPS, FES, FGF23, FGF4, FGF7, FIBP, FKBPL, FN1, FOSB, FRMPD4, FSHB, FSIP2, FUT3, FUZ, FXN, FXR1, GABRA2, GABRA3, GABRB3, GABRE, GAR1, GAS6, GATA6, GATD1, GBA1, GDF6, GDNF, GHRH, GHSR, GLI3, GM2A, GNA12, GRB10, GREM1, GRIK2, GRIN2A, GRM5, GSTM1, GTF2H2, H1-3, H3C12, HCN3, HELB, HELT, HERPUD1, HEYL, HIGD1A, HIPK2, HIVEP1, HNRNPL, HOATZ, HOXA2, HOXA3, HPCA, HPRT1, HTR2C, HTR6, HYPK, ICAM1, IFIT5, IFNA17, IGF1R, IKBKG, IKZF5, IL13, IL13RA1, IL33R, IL6R, ING2, INSR, IRAG2, IRS1, ITIH2, JAK2, JUP, KCND3, KCNN4, KIDINS220, KIFC1, KIFC3, KIT, KLHL15, KLKB1, KRT79, KRTAP21-2, LAMP2, LAMTOR3, LDLRAP1, LGALS1, LGALS3, LHCGR, LHX3, LMNTD2, LPAR5, LRRC32, LY96, LYN, MAP1B, MARF1, MECP2, MEN1, MINK1, MKRN2, MOV10L1, MRC2, MRPS16, MSI1, MT1F, MTMR2, MUSK, MYBPHL, MYH9, MYO1D, MYO5A, MYOZ1, MYOZ3, NAA50, NANOS3, NBDY, NCAM1, NCAPG, NCK2, NCOA1, NDEL1, NDUFS8, NEFL, NF2, NIPBL, NOD2, NOG, NOS1AP, NPHP1, NPHP4, NR4A3, NR6A1, NRDE2, NRROS, NSD2, NSMCE2, NTN1, NUP62, OR10A2, OR1G1, OR4C15, ORAI3, OTOG, OXA1L, P2RX5, PAK1, PAX6, PCDH8, PCDHA8, PCDHB13, PCSK9, PCYT1A, PDGFRA, PDGFRB, PDLIM2, PER3, PEX6, PFAS, PI4KB, PIAS1, PIGN, PKHD1, PKM, PLA2G4C, PLCG2, POLE, POLR1H, POLR2D, POLR2F, POU4F2, PPARD, PPHLN1, PRDX2, PREPL, PRKAG3, PRKCA, PRKDC, PROK2, PRPS1, PSEN1, PSMB11, PTH, QARS1, RAB13, RAB37, RAB44, RAPH1, RAPSN, RASAL1, RASIP1, RBM10, RECQL, RGN, RGS4, RHOA, RIOK3, RIOX2, RIPK2, RNF115, RNF175, ROCK2, RP1, RPL38, RPS27A, RPTOR, RRP1B, RTN2, RUNX1, RXRG, RYR2, S100A9, SCEL, SCML4, SCN9A, SCNN1D, SCP2, SDHC, SEMA4A, SERPINB7, SERPINB9, SERPINE1, SF3B3, SFRP1, SGK3, SH3BP1, SHROOM2, SIRT2, SLC12A5, SLC1A7, SLC38A2, SLIT2, SLK, SMAD1, SMARCA2, SMARCA5, SMARCD3, SMOC1, SMPD1, SNAP23, SNAPIN, SNCA, SNX33, SOS1, SOWAHC, SOX1, SOX6, SPATS2L, SPDYA, SPDYE14, SPDYE2, SPHK1, SPI1, SPTA1, SPTBN1, SPX, SRCIN1, SRD5A2, SRRM2, SRSF9, ST3GAL4, ST8SIA6, STAT1, STK33, STXBP4, SYCP1, SYMPK, SYNJ1, TAF4B, TARS2, TAS2R1, TAS2R4, TAS2R50, TBC1D22B, TERB1, TEX19, TF, TGFA, TGFB3, TMBIM6, TMEM95, TMF1, TMSB4Y, TRAF2, TRIM25, TRIM58, TRIM62, TSC1, TSC2, TSLIG3A, TTPA, TTYH1, TULP1, TXN2, UBA3, UBE2C, UBE3B, UCKL1, UCN, UFL1, ULK1, ULK4, UMOD, UNC45A, UQCRB, USP17L7, USP22, VAMP7, VIL1, WAS, WNT10B, WNT3A, WNT7B, XCL1, XIAP, YBEY, YEATS4, YJU2B, YTHDF2, ZBP1, ZC3HC1, ZDHHC17, ZIC3

Column: mmc5.xlsx-h_all_v2022_1_Hs_symbols-Unnamed_428
Genes (440): ABCD2, ABCG4, ACP4, ACTN3, ACTR6, ADA2, ADAMTS4, ADAT1, ADIPOQ, ALOX12, ALOX12B, ALOX5, ALPL, ALS2, AMIGO1, ANAPC15, ANLN, AOC2, AP3B2, AP3D1, APOB, APOBEC1, APOC2, APP, APPL2, AQP3, AR, ARFIP2, ARPIN, ASCL2, ATG13, ATMIN, ATP1A1, ATP1A2, ATP1A4, ATP6V0B, ATP6V0E2, ATP6V1E1, ATXN2, AVP, AXIN2, B4GALT6, BANK1, BCL10, BCL11B, BCL6, BCL7C, BIN1, BIN3, BLK, BMAL1, BMP4, BMX, BPGM, CA2, CACNA1S, CALM3, CALR, CAMTA1, CAPG, CAPZB, CARD11, CASP1, CBY1, CCDC57, CCDC88A, CCL4, CCL7, CCR2, CD209, CD244, CD36, CD47, CD8A, CDK1, CDT1, CEACAM1, CEP57, CHMP1B, CHST5, CISD2, CLDN17, CLEC16A, CLEC4D, CLIP3, CLPTM1L, COLEC12, CPTP, CRADD, CSF2, CUL3, CUL4A, CXCR1, DCDC2, DCTPP1, DDRGK1, DDX31, DEFB108B, DEFB114, DEK, DGCR8, DGKI, DLG5, DNMBP, DPY19L4, DRGX, DYNC1LI1, EIF2AK3, EIF3B, EIF4A3, EML3, ENO4, ENPP2, EOMES, ERLIN2, ESAM, EXOC4, EZH1, FADD, FAN1, FBXL19, FBXO4, FBXO48, FBXO5, FBXW7, FDX1, FGF21, FGF5, FGF8, FIP1L1, FIS1, FLVCR1, FOSL1, FOXF2, FOXO1, FOXP3, FPGS, FPR2, FSIP2, FUT5, FYN, FZD4, GABRA3, GABRA4, GABRA5, GABRD, GAS1, GATA1, GFRA3, GHRHR, GIT1, GJA1, GNAS, GPR4, GREM1, GRID2, GSK3A, GSTM2, GSTO1, H1-4, HESX1, HEYL, HIF1AN, HIVEP2, HNF1A, HNRNPU, HOXA5, HPN, HRG, HSPB1, HTR4, HTR7, ID1, ID3, IFNA21, IFNG, IGF1, IK, IL13RA2, IL27, IL6ST, IL7, IMP4, INHBB, INPP5D, ISG20, ITGA6, ITIH3, JAK3, JMJD8, KARS1, KAT2B, KCNE1, KCNQ1, KIF15, KIF25, KIF6, KIR2DL1, KLC1, KLK4, KLRB1, KRIT1, KRT1, KRTAP22-1, L3MBTL1, LAMTOR1, LARS2, LATS1, LCP2, LDLR, LGALS9, LHX1, LIMK1, LMBRD1, LOX, LOXL1, LRRC4C, LTBP3, LTBP4, LY96, LZTS3, MACROH2A1, MAP2, MAPK1, MARCHF7, MDC1, MED30, MED4, MEF2C, METAP1D, MIB1, MKI67, MLST8, MMD, MMGT1, MMP3, MRPS18C, MRS2, MSGN1, MSTN, MT1G, MTOR, MTSS2, MYC, MYLK, MYO10, MYO5B, MYO6, NAA15, NAPA, NBDY, NCSTN, NDUFV2, NFKBIA, NLGN3, NOD2, NOX4, NPHS1, NPTN, NR1D1, NR3C1, NTF3, NUBPL, NUP62, OR51T1, OR7A5, P2RX7, PAGE4, PAK5, PARG, PCDHA7, PCDHB11, PCDHB5, PDCD4, PDGFB, PDGFRB, PDPK1, PER2, PFKFB3, PFKM, PHOX2B, PIGX, PIP4K2A, PKNOX1, PLD2, PLEKHF1, PLPP3, PLXNB2, PNLIP, POLR2G, PORCN, POU4F3, PPARG, PPM1F, PPP4R3B, PRMT1, PROK2, PRPS2, PSD3, PSEN2, PSMA8, PSMB9, PSMD12, PSMD2, PTGS1, PTK2, PTK6, RAB3GAP2, RAC1, RAD51B, RAET1G, RANBP2, RARA, RARB, RBM27, RCC2, REEP4, RGPD4, RHOA, RNASEH2B, RNF180, RNF19A, RP2, RPL10A, RPS15A, RPS3, RPS6KA4, RRP8, RUNX2, RUVBL1, S100A1, S1PR2, SACS, SAFB, SCG3, SCN7A, SCNN1A, SCX, SDC2, SDHD, SEL1L2, SEM1, SEMA4B, SERPINB10, SERPINB2, SF3B1, SFRP1, SFRP2, SHISA7, SIN3A, SIRT1, SIRT7, SLAMF1, SLC1A1, SLC1A3, SLC22A3, SLC25A39, SLC25A41, SLC30A1, SLC40A1, SLC9A4, SLITRK6, SMAD1, SMAD2, SMAD3, SMARCA4, SMARCE1, SMOC2, SNAP23, SNCA, SNX33, SNX4, SOHLH1, SOX2, SPDYE21, SPEN, SPINK1, SPOCK2, SPRN, SRC, SRF, SRGAP2, STIL, STING1, STRA6, STX1A, STX5, SUN1, SYK, SYT10, TAF2, TAF6, TAOK3, TAS2R14, TAS2R16, TAS2R9, TASL, TBC1D24, TERT, TFAP2B, TFRC, TGFB1, TGFBR1, TIAM2, TM9SF3, TMOD4, TNF, TNFRSF11A, TNKS2, TPP1, TRAF5, TRIM34, TRIM56, TRIP11, TSC2, TSHR, TSPO, TTF1, TYROBP, UPB1, UPF1, UPK3A, UQCC6, UQCRC1, USP17L8, USP4, VASH1, WBP2, WHRN, WNK1, WNT3, WNT3A, WNT5A, XBP1, XDH, XPNPEP3, XPO1, ZBTB40, ZBTB7B, ZNF629
